Gene lists read by software from the paper's tables and supplementary files (Rummagene). Names were converted to human gene symbols, whatever the organism studied; row order is not kept.

Genes (9): SMTN, FAM171A1, UNKL, KDM6B, DUSP7, CAMKK1, CERK, ADGRA3, TNFRSF10D
Column: pbio.3001352.s011.xlsx-Aliases-Gene
Caption: “bulks” or individual “clones” (Fig 5A). The functions of these IRGs are summarised in **S2 Table**  Details of putative ZAP targets.ZAP, zinc-finger antiviral protein.(XLSX)  Click here for additional data file

Genes (8): UNKL, CAMKK1, KDM6B, DUSP7, FAM171A1, SMTN, TNFRSF10D, CERK
Column: pbio.3001352.s011.xlsx-Aliases-EnsemblID

Genes (129): GPAM, AMZ1, RSAD2, CEBPZOS, CCNE1, TDRD12, TNFSF13B, RIGI, EXOC3L1, PICALM, GBP4, IL17RB, MX2, MTSS1, RELL1, ANGPTL1, TLR3, BEND3, MEX3B, CXCL10, TARBP1, CCNE2, TRIM45, IL13, R3HDM4, GREB1L, PABPC4L, BMP1, IFIT2, DOLPP1, ETV7, ZNF416, TACR3, MAGED4, DGKI, OASL, MTFR1L, GBP5, STEEP1, GBP7, CA8, LIPN, OTUD3, PIM2, TMEM100, NEGR1, CISH, AIM2, PREP, GBP1, CBX3, ZMYND15, IDO1, CCL8, CD274, FLRT3, ARRDC4, MCTP1, MFSD2A, FAM9B, PCDHGB7, SAMD9L, SSTR2, CMPK2, HOXD9, GM2A, CEP19, MX1, OAS1, OXTR, GPATCH11, C3AR1, GAS1, CSTPP1, WWC1, VAV3, ADAMTS15, NXPE2, RCOR2, IL16, HELZ2, CAMK2A, LRRC8B, CXCL11, HERC5, EPPIN, IFI44L, CERK, E2F7, FAM216A, PCDH17, RBM38, IFIT1B, UPK1A, GDF6, NAP1L3, NANOS1, SORD, RTP4, HERC6, PITPNM3, OAS2, USP18, OAS3, IFIH1, ZNF10, PGBD4, IFIT1, CYREN, LRRN3, IFI44, BCL7A, ISG15, PCDHGA9, PLBD2, NUP153, TAMALIN, PRKG1, MEX3A, BATF2, LEP, RASL12, ACTN3, CXCL9, PELI2, PLAAT2, DNAJA2, TNFSF10, IFIT3
Column: pbio.3001352.s010.xlsx-Human-Ensembl_gene_ID
Caption: 50 randomly sampled, robustly expressed, but not differentially expressed [DE] genes from each species; **S1 Table**  The ISGs and IRGs from Fig 2.IRG, interferon-repressed gene; ISG, interferon-stimulated gene.(XLSX)  Click here for additional data file

Genes (130): NUP153, WWC1, TAMALIN, UPK1A, VAV3, DGKI, CCNE1, RIGI, PLAAT2, EXOC3L1, E2F7, FAM216A, CBX3, IFIT1, MFSD2A, ZNF416, OAS2, SORD, GBP7, PICALM, ZNF10, MX1, RASL12, LIPN, GBP5, IL16, NANOS1, HELZ2, MTFR1L, PABPC4L, SAMD9L, IL17RB, PCDHGB7, GPAM, GBP1, GREB1L, RBM38, FAM9B, CXCL10, HERC5, OXTR, PITPNM3, ANGPTL1, CAMK2A, PGBD4, CEBPZOS, CMPK2, CCDC39, AMZ1, ARRDC4, IFIT2, BMP1, GDF6, IFI44, DNAJA2, C3AR1, IL13, NEGR1, NXPE2, GM2A, OASL, ADAMTS15, ACTN3, BCL7A, USP18, PLBD2, MEX3A, BATF2, ZMYND15, NAP1L3, HOXD9, PIM2, FLRT3, IFIT3, CXCL9, LRRN3, MX2, MTSS1, STEEP1, TLR3, AIM2, OAS1, LRRC8B, CISH, PRKG1, ETV7, MAGED4, RTP4, LEP, CSTPP1, MEX3B, HERC6, CERK, RELL1, CXCL11, TACR3, CEP19, PREP, SSTR2, GAS1, CA8, IDO1, PCDHGA9, DOLPP1, IFIT1B, OAS3, PELI2, RCOR2, GBP4, TNFSF13B, MCTP1, TDRD12, CCNE2, R3HDM4, GPATCH11, IFI44L, RSAD2, TARBP1, TNFSF10, PCDH17, IFIH1, ISG15, CCL8, BEND3, CYREN, OTUD3, CD274, TRIM45, EPPIN, TMEM100
Column: pbio.3001352.s010.xlsx-Human-Gene_Name

Genes (116): CMYA5, STK39, RAB20, RNF213, PLAC8, PRC1, IFIT2, KIF21B, HTR3D, SAPCD1, IFIT1, ZIC2, SLX4IP, CH25H, PAPPA, SOX13, EGR1, CTH, CDH5, METTL8, ROM1, RHOT1, TRIAP1, OR7G2, FZD4, NOVA1, FAF2, TCIM, DNER, BCL11B, GFRA4, SLC15A3, CABP7, LMO2, GNAZ, XAF1, RGL1, TNFSF10, CHRD, CCDC180, DHX58, IFI44, OR2L13, ARRDC3, MEDAG, CNOT6L, IFIH1, MRM1, TOR1A, IDO1, SH2D5, MX2, SAMD9, VIP, JADE1, MSANTD3, CLDN11, PTGS2, RBM45, CA14, ZNF555, NPPB, ERCC6L2, REEP1, SLC16A6, RSAD2, NDOR1, NRM, CCDC138, C4orf50, IFI44L, GBP5, TMEM107, TBX2, SCML1, RAB35, RPS6KA1, CXCL10, FGF19, GNAT1, SLC23A1, CDKN2B, CORO2B, SPRY4, MCTP2, RAVER1, NTRK2, CHAC1, GPR34, MAP1LC3C, IFI6, LURAP1L, RASL11B, GDF15, KCNE4, ZBP1, FN1, KHDRBS3, SACK1B, ISG15, IFIT3, OAS2, CITED2, DRC9, RAB15, AHR, RNF212B, PRSS23, FN3K, MAB21L1, BATF2, HHIP, TIFA, CMPK2, KLHL29, VWC2
Column: pbio.3001352.s010.xlsx-Cow-Gene_Name

Genes (121): IFIH1, RRAD, IFI44L, OAS2, TBXA2R, LGR5, XRCC2, SLC15A3, RHNO1, ADCYAP1, NLRC5, PIK3IP1, TACSTD2, PLEKHH3, NBR1, TNFSF10, BATF2, ZFHX2, MED13L, MAPK9, TMEM87B, PHYHD1, MX2, LBH, TNFSF13B, MAML3, MAP1LC3C, MORC1, PPP3CB, FRMD6, ZNF395, PGM5, RAB3IL1, KLHL24, SLC10A4, RIGI, CD163, PLXNA1, MPP4, IFIT2, SGSM1, ZNF140, YPEL3, OTOG, GBP5, IRF5, FBXO21, CLDN1, BEND7, N4BP2L1, CDK14, ZFTA, VMAC, KLF11, WNT9A, LTB4R, ANGPTL7, USP2, PEF1, ARCN1, CREB3L3, USP39, TMEM169, TRIQK, PLPP1, CBX7, BCL3, TFAP4, ZIC1, CPEB1, AGO4, YPEL2, ARRDC2, CEP72, AMIGO1, IFIT3, XAF1, EPSTI1, KIF21B, CCDC9B, IFIT1, RASL11B, MEX3A, FAM131B, SEMA6C, UBXN2A, PCGF1, ISG15, OAS1, NYAP1, IFI44, RNF213, COMMD1, HERC5, MX1, FLG2, RTP4, SAMD9, GRB10, TFAP2E, GPR176, PLAC8, ZBP1, ISG20, RSAD2, KIF5C, AMIGO2, SIX2, BMF, CCDC184, SLC25A29, LMO2, AATF, PARP14, PDXP, ACTL6A, EFNA4, IRF7, FAM117B, GALNT7, PTPRS
Column: pbio.3001352.s010.xlsx-Sheep-Gene_Name

Genes (130): PAPOLG, TFAP2C, GBP2, RAG1, PLAC8, CRELD1, PER1, DDX60, USP18, PNPLA4, TRRAP, SAMD9, NLGN4X, USP11, GBP4, PIM2, BDKRB2, RNF44, AS3MT, PIP4P2, MFSD2A, TMEM59L, FGF19, IFIT2, CGAS, JAG1, IFIT3, PARP14, TSPYL4, RIGI, MGLL, DLD, POLM, UBE2L6, MX1, IDO1, IL1A, HSDL1, ELL2, KCNN4, OAS2, EFNA1, CALHM2, HERC5, SART1, PARP9, DCTN3, SPNS1, CIITA, MAPK10, BCL2L14, ETV7, CCNB2, ZNF395, DHX58, IFIH1, DTX3L, EPHA2, BDNF, ATP1B1, TRIM6, KIAA0319, STEAP4, IRF7, SP4, FGF1, EPHB3, FIBIN, CXCL8, CYP1A1, ARHGAP45, PLK3, HSF1, CASP1, ZNF804B, HERC6, KCNG1, TMEM100, EPHB4, MRAP2, SH2D5, RNASEL, IER3, BBS4, ZNF697, ZNF423, NYAP1, PLEKHA7, DIRAS3, TOX3, ZBP1, CMPK2, SOCS1, RPIA, GEM, TNFSF13B, ACSM4, IFT74, DNMBP, F3, SEMA5B, MTERF3, PLEKHH3, RBPMS2, PHLDA2, UHRF2, TBX3, RHPN2, RAB18, GBP6, CD274, MC1R, CDIP1, RSAD2, GREB1L, RNF213, CFI, LIN7B, BATF2, OASL, PEX5, ADGRF1, COX4I1, TNFSF10, MX2, HAT1, ISG20, KLHL29, ADAMTS4, LIPG
Column: pbio.3001352.s010.xlsx-Pig-Gene_Name

Genes (118): IRF7, MRPL4, SLC25A38, TACC2, SYNM, B3GNT7, IFI44L, KCTD7, STC1, SLC15A3, TLR3, MAP3K7CL, CXCL10, UBE3D, TBXT, AMIGO1, ZNF215, PDE7B, CERS6, PDZD2, PLAC8, ADAM33, HTR2C, SYT17, CMTM4, COLEC12, ESYT3, EP400, RND1, STOX1, IRAK1BP1, FBXL16, ZC3HAV1L, OAS2, CTSV, PARP15, FUNDC1, PCGF2, ATP5MC3, BATF2, SLC29A3, DLD, AHSP, COPS6, COX5B, RNF213, FTL, RPS6KA4, CLSTN3, LIPG, ETV7, KIF3C, APAF1, KDSR, TNFSF10, TP53INP1, KIAA1549, HSDL1, WNK2, MEGF9, APOL6, CD274, IFI44, XAF1, SAMD9, ST8SIA4, MX2, ISG15, EFNA4, NOSTRIN, GBP2, DHX58, LGALS12, FTSJ1, SCNM1, HERC5, ZNF711, ZBP1, HERC6, MSX2, EP300, PGM2L1, UBE2L6, PIK3IP1, PYGO1, OASL, BCL11A, SAMD9L, ITPK1, SEMA6C, PAX6, SNCAIP, IFIT3, TXNRD3, DDX60, CTRC, DCAF10, ZC3HAV1, EDNRA, MX1, RIGI, ENDOU, OAS3, ARMCX6, RSAD2, SYT11, CDS2, SLC4A9, BCL3, IFIH1, EIF4A3, IFIT1, DDX60L, KCTD21, DIXDC1, RTP4, CCDC158, NUDT9
Column: pbio.3001352.s010.xlsx-Horse-Gene_Name

Genes (118): IFIT3, C8orf82, TRIM22, C1orf56, RTP4, ARL10, ISM1, OAS3, INHBB, SLC2A2, FBXW5, JPH1, RNF213, IFIT2, MYL9, CCDC184, PARP14, USP28, IRF7, GRK3, CCDC77, CXCL10, BARX1, KLHL3, INPP4A, PLXNB1, CEMIP, PGF, GADD45G, ISG15, SEC61B, MT-CYB, DEXI, MT-ND5, EXD3, CHRNE, IFIH1, CGAS, LRRC24, PNRC1, IFI6, SIPA1, FBN2, PAIP2B, TMEM177, ALDH1L1, ANGPTL6, WNT7A, MANEAL, SAMHD1, IFI44L, FGFR3, ETV7, FAM78B, BORCS6, DHX58, KIF26B, TP53I3, GEMIN6, MAPT, IFI35, MX2, COL18A1, ASIC2, TLR2, WHRN, IFI44, APOL5, LDB1, HERC6, LRRFIP2, GRK2, CHD1L, SLAMF9, C10orf90, RFX6, OASL, DAGLB, ITPRID2, P2RX7, PINX1, SAMD14, SINHCAF, GANAB, GLIS2, HYAL1, SOCS1, OAS1, FIGN, SHB, ABCB4, EPSTI1, ARL4D, RSAD2, ATXN7L3B, ABHD15, MX1, USP34, ZNF580, ADGRD1, RIGI, SOX9, POLD3, XAF1, CMPK2, BST2, FAM184B, ZBED2, AKT3, NLRC5, KIF21B, ZBP1, IFIT1, ENDOV, IFTAP, CCL8, FAM131C, YIPF3
Column: pbio.3001352.s010.xlsx-Dog-Gene_Name

Genes (130): RGL3, GBP6, KIAA1614, KIFC3, MX2, SOCS1, ZMAT2, OASL, FHIP1A, TRIM22, ENTPD5, RSAD2, SMAD5, ALAS2, DBP, HNF4A, PSMC3, SCNN1G, PARP14, PLB1, ATP6V0D1, NLRC5, MED29, LAMB2, SAMD9L, RBM25, ERICH5, A2M, LEAP2, RHPN2, WNT9A, PDE7B, IFIH1, SAMD9, OAS1, WASF1, TET1, EPSTI1, IDO1, SCN11A, LMO2, SLC24A1, XAF1, TCAIM, TRPV3, AGBL4, RAB3IL1, EFCAB11, GDAP2, DDX60, MYCL, SLC15A3, SRXN1, MSMO1, CYREN, CXCL11, HERC6, SLMAP, PC, EGFLAM, NDUFAF4, C16orf54, COMP, PPP1R27, ANKRD50, MLLT1, RNF170, DGKI, ZIC2, PPARA, CEP15, ZNF182, HOXD3, MAFG, PALM3, SLC25A14, CHCHD5, SERPIND1, FOXO6, FAM124A, LGSN, PLD4, ST14, RIPOR2, PARP15, PARP12, PHF13, OAS2, DHODH, CXCL10, G0S2, CD274, IMPDH2, ANO2, ATOH8, ZNF454, SLC45A3, PYROXD1, MLH3, MEX3B, IFI6, FSBP, RRP9, SH2D3C, CHDH, FOSL2, MMP7, TNFSF13B, CLRN3, GLMP, IL12RB1, CDCA8, PPP1R12C, DHH, LPAR3, IRF7, RIGI, WNT5A, SLC9B2, OLR1, VAV3, CYP26B1, EFNA4, PAX6, DHX58, SCN4A, MORF4L2, FAM117B, ABCC10, ZBP1
Column: pbio.3001352.s010.xlsx-Megabat-Gene_Name

Genes (88): LGALS3BP, TTLL6, TMOD1, PRR13, HMGN4, EPSTI1, MAML3, NOXO1, FAM13C, MSL2, MPP2, LPAR2, IFIT3, ZBP1, SFRP4, MISO1, PEMT, CCDC85A, LIPG, RPL18A, VPS36, UPF1, TRPC6, RERG, ANKRD13B, FRAT1, CXCL10, SGSM1, PRRG1, RTP4, RGS9, PLCD3, TTC1, MOK, FADS6, SVBP, RAB42, MFAP3L, PGM2, OCIAD2, DROSHA, TRIM28, SPATA24, IFI44, CABYR, SOCS2, TNFRSF21, NOXRED1, BCL7A, SLC40A1, STC1, OAS3, ZBTB22, PRDM1, IFIT2, SLC43A1, GPR137, IL4I1, DDX60, ECI2, HERC4, CDK5RAP3, CCDC146, RRAD, ZYG11A, IFI44L, ZFHX2, DHX58, IFIH1, DOK6, ZNF697, OASL, DLX5, SPTLC3, CDH7, ZSCAN25, CMTM8, TRIM22, SLC15A3, SGIP1, PASK, COQ10B, CYREN, CREBL2, SYTL1, SARM1, MX1, ITGA6
Column: pbio.3001352.s010.xlsx-Microbat-Gene_Name

Genes (124): PIGX, EPCAM, UBASH3B, COL1A2, ARFRP1, GTSF1, TP53I11, SORBS2, MICU2, GCG, MON2, FRMD1, SLC46A1, SNX10, PUS3, IFITM5, ARID3A, HELZ2, CMPK2, KLHL10, DMRT1, IL4I1, PAQR8, CDH20, APBA2, CD274, SLC11A1, MALSU1, DYNLL1, SSU72, NOL7, NEK3, XPNPEP3, GLIS3, CECR2, ARHGAP8, DCAF12, CHLSN, DEF6, RASGRF1, ETV7, OXTR, ADAP2, PPM1J, NMI, CDC34, BCO1, OGFR, FAM53B, TMEM59, EIF2AK2, DERA, TLR3, SLC16A6, PDHA1, COL9A3, ASPHD2, ADAM19, PATL2, BEND2, BRD3, SLC7A14, TIAM1, NSDHL, ATXN1, IFI27L2, CENPI, TRIM25, PYURF, EPSTI1, STAT1, GJC2, LRRTM4, MATCAP1, CMTR1, RNF208, RSAD2, ANKRD50, DHX58, KPNA5, CCN1, TRMT10B, GATA5, MITD1, APTX, P2RX7, SLC9A9, DTX3L, BLNK, HMBOX1, TGIF2, TIPE1, GNAI1, DOK2, RPL23, SLC15A5, CCDC167, IRF1, MAD2L1, SAMD13, RHO, ZNFX1, ZC3HAV1, WDR59, STEAP3, DOCK4, CNNM1, FANCG, MOV10, MEX3A, NKAIN1, DIAPH3, SLC46A2, RPL7A, TMEM116, SLC20A1, NTF3, C6orf52, B3GNT7, NPFFR1, ATCAY, ORMDL3, BRINP2, PHF11
Column: pbio.3001352.s010.xlsx-Chicken-Gene_Name

Paper: PMC8423302
